Paper: PMC13660475
Gene lists read by software from the paper's tables and supplementary files (Rummagene). Names were converted to human gene symbols, whatever the organism studied; row order is not kept.

Column: v1.xml-Table_2-Season_of_birth_meta-analysis_MoBa_birth_cohort_TOP_controls
Genes (7): ARHGEF3 CACNA2D3 ZNF250 SLC6A19 IQSEC1 CNOT3 TMEM86B
